Paper: PMC13700454
Source: Rummagene, which extracts columns of genes from supplementary tables. Genes are given as human symbols even where the study used another organism, and not in the table's order.

Column: v1.xml-Table_1-Injury_level
Genes (5): C3, C4A, C5, C6, C7
